Paper: PMC7668098 (part 4 of 10)
Gene lists read by software from the paper's tables and supplementary files (Rummagene). Names were converted to human gene symbols, whatever the organism studied; row order is not kept.

Column: pnas.2011884117.sd12.xlsx-downregulated_DE_genes-GABA_RNA_Ch-down-DE_genes
Genes (320): TTC31 C5orf34 ARHGAP15 DNAJC10 FAM151B LVRN LTO1 HAGHL PHF11 ACOT11 ATP5MC3 DSC3 CCNB3 B4GALNT4 MRPS25 CYB5D1 PLK3 PHF7 LACTB2 EOGT FGD3 DUS3L CDH3 SIVA1 HYDIN TREML2 CDH1 MAFK CFAP74 RPP40 ATP6V1G1 LAMA4 FREM2 SPESP1 AP3S2 TTC23L PAK6 MTHFD2L KLHL1 C1QTNF2 SLC2A11 SLC35G2 SCPEP1 HMBS KIF6 MAP3K6 AKR1C1 SLC5A8 PPIC ZFP36L1 SPIN2A ITGA10 PGBD1 CIMIP5 PDE8A ODF2L GSTM5 RHOXF1 NANOG LRRIQ3 CMC2 FNTB GEM GPX7 AGBL1 PAMR1 C2orf76 ZNF181 ZNF132 CCDC88B CORT RNF43 ADRA1B DRC2 WFDC2 ALDH1A2 GHDC TNFRSF19 FUCA2 ZNF780A AS3MT YDJC PTGS1 PSMG4 XYLB CA13 TRAF4 TM7SF2 SLC35C1 GBP6 SLC35F4 PJVK DSN1 BTN3A3 HENMT1 ZNRD2 CTSC MISO1 USE1 DUSP18 LRRC28 TPP1 PIGV FAR2 DNAH12 SLC39A8 TYW2 KLHL17 MED28 ADGRF3 ZNF221 MAP1LC3A SHC4 PCDHGB5 VAX1 RPL22 PLD2 ADAM8 NAALAD2 PRCD ZFP37 RIOX1 ZNF559 HCN4 ATG10 ZNF846 JTB SLC22A14 LRAT SPAG4 ZNF836 KLHL41 HYI SLC30A6 GLB1L RIN3 GUCA1B IFT38 EPSTI1 TNXB VSTM5 NEK3 PROS1 CRYBG3 ZNF629 SCN7A CRABP2 PROM1 PCDH17 ZNF586 EFHB MREG ASB1 SLC35E2B CLMP USP40 PCGF3 FGF7 ANAPC10 MTERF4 F2RL2 ADAMTS15 FAM20A ZNF607 RAB34 DYNLT5 RABL2B EXO5 THY1 PRKCQ KBTBD12 ERV3-1 GPR61 ADAMTSL4 B3GALT4 GRIK1 SLFN13 LRIT3 TLR6 MXRA8 SLC4A5 PNP HTR5A LUC7L2 NAGPA PLEKHA5 DDA1 NEDD4 SLC22A13 TEK PPFIBP2 UNC13B NIT2 B3GNT4 MSS51 RHBDL1 CDON AKR1E2 TSPAN11 GAS2L2 QTGAL CFAP46 DNAH6 TMEM106C VHL POLR3F LY6G5C KCNMB2 AASDH MPV17L2 KIF23 GSTM3 GNG5 EPHB1 EPB41L4A LEKR1 VIP CPAP C1S WDR55 SLC22A17 DTD2 SGK2 NDN KMT5A RPL9 CFAP92 VSIG1 HEMK1 TMEM150A IGSF10 ZWILCH NGDN RUMY1 C1D PLCB3 TRIM56 TRDMT1 STRADA POLR3G LRRC17 YES1 DEPDC1B PPIL3 SLX4IP HLA-DOA GNB3 SUV39H2 ZNF395 C5AR1 METTL4 GATAD1 PPT2 HLX COL6A3 ERICH1 INKA1 CD276 TATDN3 RIOX2 FAH MAP1LC3B2 ABCD1 SLC7A4 RILP GCH1 RTEL1 FAAH2 TNS2 NABP1 GREM1 LIPT1 WWC3 CHTF18 DVL2 ODAD3 ZNF83 TH EMB THAP6 ERP27 DUT PHOSPHO2 FLRT2 DPH6 CCDC62 POC5 ZNF596 ZNF774 ZNF235 ARL10 PDZD7 RNF227 POMK CDKAL1 HRH2 FANCM ZFAND4 RRH CKMT1B ACSM3 CSAD ADAMTSL1 SHISA7 DBNDD2 PRMT2IP CDH9 SNAP23 METRN ETV4 ZNF14 FANCG SLC50A1 TTN MED21 SPATA6L CBLN4 CYP20A1 ZNF493 BAIAP3

Column: pnas.2011884117.sd12.xlsx-downregulated_DE_genes-GABA_RNA_Rh-down-DE_genes
Genes (817): DDX19A ALDH1B1 MSTN HMGCLL1 HAS1 PERP RABEPK FAM227A BAHCC1 ZDHHC4 WBP2 BRICD5 CMPK2 CCDC14 EEF2KMT CCNA1 DTX3 C21orf58 PNCK MTR LSP1 ACOT12 RAD54L BTD PAH POLE PKD1L1 LHFPL2 COA7 RNF175 ZNF496 FAM229B GUSB COL23A1 ZNF302 MCM7 RBM11 CROCC FBXL12 SH3BGRL CLYBL RPL26 EMC4 ITGA7 STS IL17RC RAB40A COL28A1 VPS33B CSTB FSD1 HELB FUZ CHGB ZC3H8 IGF2BP2 GOLT1B GOLGA8Q TAFA4 BDH1 TRPM3 NAPRT GCA NCR3LG1 ADAT1 ERCC1 XRRA1 SUOX CILP CAPN1 CEACAM19 SPAAR COX4I1 CBR4 TNFAIP2 ARHGEF15 CRYAB ARPC1A ADGRA3 RET CDC34 WDR75 CYTH1 VWA2 RPAIN MSMO1 DDRGK1 ZNF726 SCN9A PAQR4 KLF8 PCNT GAA ABRACL CRYGS YBX3 ZNF714 CLMN RPL28 TMEM80 TMEM51 ATP6V1F RNF187 WBP2NL TIFA WDR73 ARAP1 PRKRIP1 ARHGAP27 MRPL10 N4BP3 ZNF461 RASGEF1C ZNF662 GCDH LMOD3 MKKS MCM3 SLC15A2 FADS6 TCEA3 ZNF211 DNAH10 ATP8B4 ZDHHC21 VEPH1 SOHLH1 WDR31 PHPT1 PLCD1 RPS25 TMEM9 COL18A1 COMMD2 SYF2 CAP1 L3HYPDH HOMER3 UPK3B PDXK AK9 B3GAT2 RAB3IL1 SLC26A4 RAD50 ZBBX CYP1A1 SLC29A3 ACP6 ITGA3 NRSN2 SYT17 ATP5IF1 HCN2 EFHD2 UBLCP1 PLSCR1 TRPV1 IL17RE ZGRF1 GRINA PPP1R3D COL21A1 ANXA4 SLC35A3 RAB37 ZNF41 ARK2C DMC1 CCDC137 DRC9 CENPP JPH3 KCNQ4 CFAP47 POM121C CTH MEOX2 CYP2E1 THAP8 MAMDC2 HCN3 TOGARAM2 PSME2 HLA-F ASB8 BAG3 SP140 MED6 SEPTIN10 CALCOCO1 WARS1 SMPD4 PRKAA1 MTG1 COA5 ZIM2 PDPN VEGFC HSD11B1L DDT HMGCS1 SEMA3D GLI4 CD24 ADAMTS7 ANKRD16 OBSCN DNAH7 TMEM230 CKMT2 DSE COLGALT2 DTX2 GDF10 SPHKAP QRICH2 MSANTD4 SMIM8 TMEM14C ANXA7 NQO2 PARP3 BAIAP2L1 TMEM101 WDR91 MPRIP SPDYE16 IGF2BP3 CCDC81 SLC27A6 GREB1 EPS8L2 CPNE9 HPS1 CTSZ TTC39A IRAK2 LRRC3 PTGES3L LRRC1 COL6A1 VXN NARF PI15 LRRC56 PDAP1 RPL15 GTPBP6 MSL1 FBXW12 MMP15 SERP1 ZNF786 WNT5B COXFA4L2 MYH11 REV3L ANKRD45 INSIG1 PLA2R1 TEX12 DCDC2 DUS1L SPATA25 HMGB2 RBM47 SLC44A3 TRIM45 ABCB8 FBXO44 AKNA SPAG17 TRPV3 PLAAT5 BET1 TRIM54 BEX5 CEP128 LDB2 COL26A1 ERBB2 PRCP DNAH11 PKD1L3 CFAP44 SNRNP70 SULT1A1 PARD6A ZNF66 CYB561 BBLN IL16 IQCN SEC22B RPAP2 UBE2L6 EFCAB6 POLR2J HARS1 HEXIM2 FZD5 REL HEMK2 C2CD4C SCN11A SNRNP35 RASSF4 FAM174A INCENP TSPAN9 GATD1 AKT2 ACAA1 DHX34 TAS2R31 PHLDA1 NECAB2 LTBP4 VILL GPR179 HES4 CAPN13 TMEM182 SLC7A5 SLC7A6OS FLACC1 CAPN10 MYL5 RAB17 MLXIPL CAP2 RABGGTA DCAF8L2 ZNF260 TMEM234 CHAF1A NDUFS5 CCDC43 CASTOR2 RPS7 SBDS GALNT8 BTG1 PMVK NFYC DNAJC5G GINM1 FAM167A UTP23 TTC7A UBXN10 MLH1 MOXD1 HEATR4 LRRC23 CNTN3 IFIT1 TIMM10B PISD FLOT1 STEAP1 DKK1 NABP2 MAX ADAMTSL2 USH2A GDF11 CKAP2 STK36 SPATC1L DCAKD TBC1D13 STPG1 BCO2 EIF3CL SYCE1 PARP2 ADAM20 NOXA1 C5 DNAAF1 ZNF154 RENBP ISG15 AKT3 ANKRD7 RAB3IP SLIT2 ADI1 SLC16A2 ATAD3B FBXW5 RASD2 KAT8 PCTP PROSER3 SMIM10L2A CUZD1 FAM50A ALS2CL PRLHR SCARA5 MYRFL HAUS3 MMP23B PTGES2 COIL SLC12A8 OR2L8 ENDOV SORBS3 AOX1 MOSMO RNASE1 JAK1 OPN3 MTFR1 LPXN POLN OTOGL DSP RAB11B CDR2 C20orf96 HAGH MATCAP1 CXCL12 CASQ1 TRPA1 APC2 PHYKPL FGF17 MEPE UBE2I TMEM63A GSDMB OTULINL OMA1 GAS6 EMC2 DNAJC12 ZNF793 ZDHHC3 TTF2 RFNG ZNF772 MON1B ELAVL3 MYB ADHFE1 TMEM126B NUP42 TP53I13 APOL2 CLHC1 ZMAT2 EDNRA ING5 SRRM3 GPX4 MRPL23 TMEM254 NMT2 COX15 ASS1 RAD18 PIWIL4 CALY TGM1 RPL39 MYO1B LEPR NIPSNAP3B CCNB1IP1 ATP10D ZNF280B ZNF780B SOX12 SELENOM THUMPD1 PICK1 ENTREP1 NINL WDR53 PARPBP CDC25B CCDC175 CRAT CXCL16 MX1 TEKT2 KCNA5 EFCAB10 BRD3OS ZNF552 SAXO4 ADAMTS19 TCIM FRZB RPL39L RCN1 MYO1E SAMD9 ARHGEF28 TMIE LRRN3 UPP1 NUDT2 RPH3AL RECQL4 SERPINB6 LGALS3BP ANKLE1 KXD1 AKR1B1 CCDC87 TRIOBP PILRA DPP4 ZNF718 SRFBP1 AAAS NEB EEF2K STX2 SPIDR GNPTG PODXL MOB3A COX17 MYCN XKR8 DACH2 H3-3B ZDHHC18 RIBC2 TMEM50B CRYL1 NAAA DNAH2 RFX8 LHPP RIMBP3C SMARCD3 SYCP2L C1orf162 HOOK2 SORD MRAP2 DHCR7 ASAH2B IQCH ABCG8 H4C6 UCP3 KIF15 PDE6B EGFL7 EAF2 SPATA20 AMER3 TEN1 FBLN5 ATP6V1E2 PDLIM7 RALB FZD6 ZNF594 MCCC2 TMED2 CLSPN KCTD19 ATXN7L3 BACE2 TRIQK PRELID2 MRNIP LY6E DCK HLA-C HSPA1L KITLG SPAG16 WDR86 BIRC3 ZNF692 RGS11 LRRK1 FAM163B SLC66A1 CIMIP2C CCDC152 SYT10 ROR1 DNAJA4 CCDC102B PTGR1 PRKD2 MCHR1 MPND ACAD11 SIRT3 CMSS1 SAT1 NOMO3 LGR5 CEBPZOS SMIM12 ABCA12 ZNF396 ARLN IKBKE LMO3 CYP26A1 NUDT22 JHY SPMIP4 NR1H3 YWHAH ITGAX NPNT TMOD3 ITGA1 NPPC CIMAP3 ATF7 PWWP2B RBM6 C2orf92 PDK2 DIRAS3 HIGD2A GLIPR1L2 CDHR1 GLT8D2 VTI1B HMGB1 WDR18 C3orf80 WIPI1 RND3 CIAO1 ARHGAP19 ASIC3 B4GALNT3 DNAH1 ACOT2 MYBPC1 CNKSR1 DRD3 UQCRQ SCNN1D S100A6 ARHGAP24 PRDX1 NUDT10 PTGS2 SUSD5 COBLL1 SLC17A8 STOML1 NT5C IMPG2 MXD3 ENOX2 AVEN VPS4A COL7A1 HSPB3 TRPT1 PSMG2 DEPDC1 PTP4A3 LIMA1 NBPF19 KNSTRN MAPK12 B4GALNT1 MTBP TMEM160 MLYCD PXDNL NLRP14 CEND1 DNAJC21 B3GALT9 ITGA8 PARK7 MKNK1 CKS2 FICD FBXO40 CCDC93 PCSK6 AR AIFM2 SLC29A2 ARHGAP18 DDX60L KCNJ9 SCARA3 KLF13 TPM4 ACAD9 NUDT7 ZNF280A RGN TSNARE1 PTPRH FAM110B SACK1H TTLL9 EOLA2 METTL24 KCNH7 SLC5A12 MDFIC CCDC78 CFAP161 SLC27A2 TBCCD1 FFAR4 ASPDH SERPING1 ARMC5 PET117 NOL3 CD274 ATG12 MRPS23 MASTL SLC12A1 NDUFV1 ZNG1A MYH9 DAW1 FXYD7 SCART1 VARS2 CCDC85B ZNF708 ECHDC2 DSCC1 ASAP3 STAT6 GAS2 STK25 NOX4 PDZD4 BFSP1 NXN POPDC2 PRRX1 TMED9 FLNC SUSD2 RAB8A RPS15 MRPS30 ENGASE DZIP1L NOS2 CRHR2 DNASE1 RBP4 ZNF875 DHX37 BPHL NSL1 EHHADH TRO SPX MELTF NTAQ1 RPL35 FAM107B SEMA5B CRELD2 TSR3 MYH3 PAIP2 TM2D3 C1orf115 GOLGA7B AKR7A3 PTPN18 PARP16 ZNF543 STAT4 HSPB8 POMP C1QTNF6 SHROOM2 MCOLN2 ZIC1 TMEM223 GALR1 TMEM74B TSNAXIP1 SNF8 SLCO4C1 FDPS FKBP2 RPL18 XKR9 YJEFN3 CHRNA4 STX1A QTRT1 GLIS1 REC8 ANKRD37 SKOR1 ELP5 UBXN11 C6orf163

Column: pnas.2011884117.sd12.xlsx-downregulated_DE_genes-Glu_and_GABA_Hu-down-DE_genes
Genes (106): SOSTDC1 ZNF114 HLA-E MYCBPAP PLCXD2 ATF2 UBE2Q2 RPS4Y2 MCUB ENPP2 HPN MLLT11 GLT1D1 OAS3 PLCG2 SLITRK5 ZDHHC1 WDR3 SMAD9 YAF2 SLFNL1 SERPINB1 TRMT10B OPALIN PLEKHM3 SRR CCSAP ANXA5 POU3F3 PLIN1 GET1 ATXN7L3B RHOB MMP21 MAP3K19 RGS22 ZNF16 NDUFA1 CLIP1 EEF1AKMT1 CASP6 GOLGA8A LAMB3 SMIM13 SCUBE1 FAM170A SAMSN1 BTF3L4 PNPLA3 ZNF566 IGFL1 HS6ST3 BCL2L11 DNAI3 PTMA RSPH10B2 SYDE2 RCVRN ST18 SENP3 HNRNPA0 UBE2L3 DRC1 COL14A1 DCDC1 SPARC GMPR HEG1 ADSS1 ZWINT BPIFC OPLAH TEF ZNF624 DUSP16 NDUFB2 MT-CYB C18orf54 IFI6 CCL4L2 NRG4 CCDC181 PARP4 AKAP5 PLA2G4B KLHL40 GDPD1 TAFA1 CISD1 RNF38 PTEN S100A1 KCNN3 TDRD12 MPC2 TXN2 SRL MVB12B RPL35A NET1 PREX1 KIF7 ELOVL2 DRC7 BMP4 GPC4

Column: pnas.2011884117.sd12.xlsx-downregulated_DE_genes-Glu_and_GABA_Ch-down-DE_genes
Genes (177): ODF2L SLC22A13 MRPS25 NAALAD2 ZNF836 NANOG RPP40 PCGF3 CYP20A1 PJVK ARL10 KBTBD12 ADAM8 PLK3 ZNF586 FANCG ANAPC10 PDE8A VAX1 ZNF83 FAM151B CCDC88B SPESP1 FANCM XYLB C1D LAMA4 KMT5A CRYBG3 PROM1 THAP6 ZWILCH MTERF4 DUT ZNF774 C2orf76 EXO5 KCNMB2 TEK ZNRD2 CKMT1B PHF11 ERICH1 PLCB3 FUCA2 HTR5A ZNF846 ZNF596 QTGAL YDJC TNXB GATAD1 GREM1 METTL4 B4GALNT4 DSN1 LTO1 C5orf34 VSTM5 HENMT1 CTSC TTC31 ZNF14 PGBD1 RABL2B TYW2 RIOX2 AASDH CIMIP5 TREML2 PPT2 DDA1 PLEKHA5 EMB CFAP92 LVRN CFAP74 SLC35E2B CDON DNAH12 ZNF395 FAAH2 POMK C1QTNF2 ZNF235 CDKAL1 KLHL41 ZFP37 GNB3 PSMG4 AGBL1 CA13 PHOSPHO2 DSC3 USP40 PPIL3 SHISA7 DEPDC1B CPAP PAMR1 CD276 SCPEP1 SIVA1 SLC22A14 B3GNT4 CRABP2 TATDN3 ZNF607 ADRA1B VIP LUC7L2 DUS3L CMC2 KIF6 ODAD3 MED21 SLC5A8 KIF23 RPL9 AKR1C1 MED28 TPP1 FGF7 ETV4 FREM2 GPR61 AP3S2 LRRC28 PHF7 TM7SF2 SNAP23 B3GALT4 RHOXF1 MREG CCNB3 DTD2 ADAMTSL4 DPH6 POLR3G DBNDD2 ERP27 RPL22 ATP6V1G1 AKR1E2 GCH1 MISO1 LEKR1 USE1 ATG10 HEMK1 CFAP46 CYB5D1 MTHFD2L NGDN SHC4 ADGRF3 RHBDL1 GSTM3 PAK6 FAM20A LIPT1 ATP5MC3 EFHB ZNF181 VSIG1 ZNF559 PPFIBP2 SGK2 ZNF132 PTGS1 TNFRSF19 MSS51 STRADA EOGT LY6G5C HAGHL MAP1LC3A

Column: pnas.2011884117.sd12.xlsx-downregulated_DE_genes-Glu_and_GABA_Rh-down-DE_genes
Genes (452): COL28A1 VILL CDR2 HMGCS1 MYH3 NDUFS5 ZNF260 DNAH7 COA7 HSD11B1L CDHR1 TMEM182 UBE2I ARHGEF28 LRRK1 KXD1 PARP2 HARS1 CRYAB GTPBP6 DACH2 RPS25 SP140 RPL39L CFAP161 ARHGAP27 PARP3 NBPF19 SLC17A8 MSL1 CKAP2 ZIM2 XKR8 SEMA5B ECHDC2 MCM3 PIWIL4 PMVK CCNB1IP1 GSDMB LPXN PAIP2 REV3L CILP ATF7 COX17 ZC3H8 ERBB2 GDF11 ZNF280A BEX5 IKBKE EDNRA UBXN10 RAB40A UCP3 ARHGAP18 YWHAH PLAAT5 EHHADH DDRGK1 SAXO4 TRO STEAP1 ARLN THUMPD1 RPL28 PILRA GAS2 DIRAS3 MRPL10 ACAA1 MCCC2 SOHLH1 ANKLE1 MRPS30 TMEM9 ENOX2 TMED2 STK36 IQCH CYB561 SCN11A PRLHR IMPG2 CIAO1 PERP PI15 SAT1 DDX19A PHYKPL SIRT3 UPK3B ZNF66 ZNF875 ZNF594 NTAQ1 RPS15 RPAIN KIF15 FICD XKR9 CYTH1 SERPING1 COL18A1 PRKRIP1 HMGB1 FADS6 CEACAM19 NOX4 CHGB ZNF780B KCTD19 GOLGA7B DNAH10 CRAT PKD1L1 ASS1 NSL1 NLRP14 KNSTRN RPS7 HPS1 PSMG2 CYP1A1 SEC22B TP53I13 SMIM10L2A COA5 SLC5A12 SPDYE16 WDR31 QRICH2 REC8 OBSCN SYCP2L MRPS23 NT5C HEATR4 HSPB8 TM2D3 ADI1 METTL24 HAS1 NR1H3 WDR53 ANKRD16 CD274 IL16 TBC1D13 CYP2E1 HCN3 HES4 TGM1 PTP4A3 TRIOBP GRINA RBM11 TOGARAM2 NFYC WIPI1 FBXW12 XRRA1 BDH1 ASAH2B ANKRD45 INCENP MAPK12 VARS2 COMMD2 BAG3 CENPP ING5 ZIC1 TMEM50B ZMAT2 NUDT2 MXD3 EIF3CL DEPDC1 ATP6V1E2 THAP8 GOLT1B TRPV1 ZBBX NCR3LG1 APC2 MKKS FZD6 ABCG8 ZNF461 KCNJ9 EEF2KMT ZNF302 SPMIP4 UPP1 HLA-C RAB8A CCDC102B SLC27A2 CCDC43 WDR75 MSTN TBCCD1 RNASE1 CAP1 MLH1 ARK2C SRFBP1 C2CD4C CFAP44 DSE CRYGS RABEPK DNASE1 CUZD1 STX2 ZDHHC3 MYH11 SULT1A1 NRSN2 GPX4 INSIG1 CEBPZOS PET117 TMEM80 PRELID2 SCNN1D SPIDR WDR73 CRELD2 BCO2 NAAA DHX37 HOOK2 HOMER3 BTD CTSZ VEPH1 PDE6B FAM110B PARP16 CAPN13 TIMM10B HMGCLL1 SAMD9 RNF187 DZIP1L AMER3 ZNF543 POMP ADAM20 MON1B RFX8 ASB8 CALCOCO1 GUSB WARS1 PRCP SPATA20 RNF175 ATG12 AIFM2 UBE2L6 IGF2BP3 JAK1 CASQ1 DTX3 ANKRD7 PISD C5 CROCC RFNG MOSMO MTG1 GLT8D2 MSMO1 DNAJC12 CCDC175 SLC7A5 USH2A SBDS COX15 PHPT1 HEMK2 MYCN POM121C LEPR TMEM14C CRHR2 TMEM234 TRIM54 ADGRA3 PTPN18 RASSF4 ZNF714 SKOR1 SYF2 SLC35A3 ASAP3 POLE ZNF552 KLF13 MYBPC1 ADHFE1 RPAP2 STAT6 ABRACL OTULINL CHAF1A CMPK2 MRNIP MEOX2 TMIE DNAAF1 SH3BGRL PARK7 MKNK1 CAP2 SERPINB6 SLIT2 LIMA1 DNAH1 SPAAR TMEM74B BRD3OS FBXL12 RGN SUOX DHX34 NUP42 ZDHHC18 CEND1 CNKSR1 ARMC5 IQCN TMEM160 TPM4 PDXK SRRM3 PICK1 PTGES2 ELAVL3 MTBP PTGR1 GAS6 ABCB8 S100A6 KCNQ4 LRRC3 HSPA1L COIL GLIS1 RABGGTA DUS1L ACOT12 ANXA7 BRICD5 PRDX1 ASIC3 RAD18 APOL2 FGF17 VPS4A AVEN SMPD4 HELB SPATC1L SLC12A8 ZNF726 PRRX1 MMP15 FAM174A CLSPN RPL39 TMED9 MOB3A STS HMGB2 TSR3 ATP5IF1 CLHC1 CCDC152 BET1 WDR18 PDPN PARPBP ZNG1A GATD1 ENDOV PAQR4 CKMT2 SLC29A3 ALS2CL EFHD2 SERP1 ARHGAP19 EFCAB6 CCDC14 STAT4 STPG1 ADAT1 UQCRQ TAS2R31 NIPSNAP3B CDC25B JHY ZNF786 CEP128 LHPP AKR7A3 ZNF280B COL7A1 WBP2NL RPL18 C6orf163 EAF2 ADAMTS7 RECQL4 PCNT FBXO44 CASTOR2 SORBS3 GDF10 ZNF772 CMSS1 C2orf92 SNRNP70 DCK DRC9 PRKD2 DNAJC5G NEB CHRNA4 DDX60L YJEFN3 MSANTD4 C1orf162 HCN2 FBXW5 C21orf58 ZNF396 NOS2 NINL ANKRD37 QTRT1 POLR2J GAA LSP1 IL17RC ACAD9 MATCAP1

Column: pnas.2011884117.sd20.xlsx-Glu_language_genes_GREs-gene_name; pnas.2011884117.sd20.xlsx-GABA_language_genes_GREs-gene_name
Genes (9): KIAA0319 DCDC2 ATP2C2 CMIP CNTNAP2 FOXP2 ROBO1 NFXL1 ROBO2

Column: pnas.2011884117.sd10.xlsx-Hu_vs__Ch_DiffExpr__FC2_FDR05-Hu_DE_Glu
Genes (1237): PDE4DIP PLCH2 NDUFAF3 SLC5A1 ATG10 FAM111A HORMAD1 CCDC88A GAS2L2 PPT2 GLDC METTL4 HEMK1 CMYA5 LURAP1L ZNF235 ENDOV RASGRP2 PYROXD1 DSN1 EFHC2 ZGRF1 RUFY2 LRRC43 MOK HDHD5 MPL SPEF1 B4GALNT4 OPRM1 ENDOU ENPP3 COL12A1 ZNF629 PDCD7 POMK CDON ST8SIA2 DBNDD2 ZNF432 RNF148 ZNF461 NPHP1 HAPLN3 MRPS5 ATP2C2 SHISA7 MRPS25 CCDC88B TNFRSF10B STK10 BAK1 FAM114A1 SGCZ AASDH B4GALT1 RASA1 RBM48 CDC14A KNOP1 MINAR2 KIF21B PTCD3 DLK2 SHC4 ZBBX ACADVL CTU1 ADAM20 PCGF3 INKA2 REEP3 PPP1R1C AGBL4 PPM1J AQP9 DIPK2B PRKG2 CCDC82 FUCA2 ALDH1A2 SYCP2 RIOX2 STK31 SAT2 ADGRF5 TRABD2A SRSF10 BEGAIN SLC7A6 CCDC83 DGLUCY ERV3-1 CEP152 ZFAND2B USE1 USP9Y CDKAL1 TWF2 IQGAP3 SLC27A3 YIF1B TNXB CYB5D1 P2RX2 SLC75A1 COL6A1 CFAP90 TOR1AIP2 CTNNA3 SLC5A8 PLG PPIL3 RTKN2 WDR6 VSIG1 CDC14B ANKRD55 FAM177A1 PLPP5 METRN PTBP1 TMEM80 POLR2J ASNS RSRP1 PLA2G4A CXorf38 PHLDB1 PGBD1 REV3L PLCB3 UAP1L1 CCNB3 ADCYAP1 MRC2 HHATL AGPAT4 RHOXF1 B3GALT4 KNTC1 LIPA VWA3A NIT2 IL15RA TTC6 MGAT4C PKN2 ROS1 GPR19 NT5C2 FGF7 ETFDH DNAH7 TPP1 ZNF787 PUS7L ACCS FYB2 VASH1 AKAP13 AGBL3 DPAGT1 CDK1 GGT1 ASPM LAMA4 THAP6 CLEC17A AGBL1 RPS27L EXOSC8 RPP38 DUT PARPBP SYCE1 CERS5 ANKLE1 CFAP44 ERP27 TAF7L SMIM17 CCDC93 OXCT2 DTWD2 WDR55 FBXO44 MCCC2 SLC16A4 ZNF395 PISD MKNK1 RAB17 SNX31 MC4R ACAD10 ABCA4 DDA1 SLC25A24 GLT8D1 GPR61 ZNF195 PTPN4 STK38 RBM44 FAM156A ZNF771 ZMYM5 HNRNPDL KCNV2 TARBP1 PRR5 KBTBD12 NAGK IFT20 ZNF14 MSH4 DSC1 TMPRSS7 REXO2 COX18 SLC13A3 REPIN1 GCK TLR10 F2RL2 FAM229A MFGE8 SIVA1 LPXN CAVIN4 ZNF233 LVRN ASPDH ZNF485 ZNF587B MYO7B SUPT7L ODAD3 ZNF502 STYXL1 KIF23 CAPN14 KMO PIGL DPH6 KMT5A CREG1 LLGL2 PCDHB2 CAPN2 DPYD PLEKHG1 METTL17 CIRBP MX2 LRRC9 RPP40 NAPRT RRP7A HCRTR1 ZNF614 TMEM116 MIS12 B3GLCT ATP5MC3 COCH ODF2L CD200R1 CENPP TSPAN17 COL24A1 HENMT1 NAT9 TNFRSF19 EIF4E3 MRI1 GCC1 GCFC2 RANGRF ZNF83 GET4 RIN3 KANSL1 HBEGF TEFM ESR2 PBX4 DNAJC10 TDRD9 DUSP12 SCRN2 ARSJ IQCN SLC10A7 B3GNT4 CCDC88C ULBP2 FIGN PUS7 BBOF1 LTK TTC9B DDX59 ZNF354A FSTL3 GASK1B NSUN6 BEAN1 INTS6L VSTM5 R3HDM1 REX1BD ATF7IP2 DRC2 NABP1 MYL5 FAM193B GLB1L3 TREML2 TOGARAM2 CYP4F12 PDP2 GSTZ1 ANKRD2 COL11A1 RGMA NT5C CHTF18 MZF1 USP40 HSPA12B TTC31 PROM1 FLRT2 APEX1 GPC6 IRX3 ERICH1 VWDE SLC9A8 HDAC1 S1PR1 NAT14 SFXN4 RPL41 EFCAB3 RMDN2 POLR3G TEKT3 CCDC14 TNC SRGAP2 ZNF559 SGK2 PALD1 DEPDC1B FLNB FBXO34 MYOZ3 ADGRF3 MPZ ARHGAP29 NAALAD2 UBAP1L WDR93 ZNF449 NOS2 CDK20 TRNAU1AP SNAI2 EBPL SPATA17 MTHFD2L NUDT5 DNAH2 LCMT2 BBS10 SLC22A3 LIN28B ADHFE1 EXO5 ANAPC10 ANKRD30B ST6GAL1 CNGB1 DNAAF1 ALKBH7 HES2 TIGD7 HYKK C3orf38 FANCC PIWIL4 FGD6 C1QTNF3 CSAD ATP6V1G1 METTL24 TSEN54 SYNPO2 ZNF880 NKAPL SELENOO RXFP1 LMOD3 GCA BAIAP3 SCNN1D TSEN15 AFAP1L1 AVPR1A RNASEH2C LRRC75B ZFAND1 KPNA2 ZNF200 PRRG3 TC2N SNAP23 LY75 ZDHHC23 SETSIP ZSCAN16 ARL10 ISM1 TUBE1 DNAI4 TRIM56 KLHL35 SLC25A16 HNRNPLL PTPN18 ADTRP IL12RB2 CLCA2 NSUN4 COQ7 PRC1 RTEL1 MTRF1 CCDC7 COG1 VIPR2 GALR1 CFAP70 DRC8 CRYBG3 MTMR11 PCDH11X L3MBTL1 FANCG CDC20 LYPD8 CKMT1B SLC46A3 MAP1LC3A ZNF518A PKHD1L1 CMC2 ARL16 TMTC3 ZIC1 SLC39A8 ABCA5 DNAH12 COL27A1 CD58 CRABP2 TATDN3 MIS18A SLC12A8 AQP7 TRPC1 UTP23 MYBPC1 ALOX15 TBCK IL18 POLQ ZNF596 SAP30 PRKD1 VPS13C RNF181 TMEM144 ZNF655 WNT10B PIGO CYP20A1 ZNF69 SDR16C5 CFAP96 CLDN4 MAFK TNFSF13B NOXA1 ZKSCAN3 SPATA7 ZNF607 ANXA1 ADGRG6 FAM20A ZFP69 C9orf72 MAST4 MREG SLFN5 SCPEP1 CA2 KYAT3 PROS1 PDE10A RNF227 INAFM2 FBXO16 CCDC158 CHI3L1 ABCC4 DAB2 XIAP TMEM168 DSG3 ADPGK OCLN FNBP1L IL17RA HEATR4 PCDH7 MEIS3 ZNF605 LRP2BP PRSS12 CSTF3 SPTSSB ZNF224 KIAA0040 ELK3 TRPC6 SLC46A2 SHC2 CYP4X1 EYA1 L3HYPDH CDPF1 CBFB NRBP2 USP28 TPD52L2 ZNF782 DYNC2LI1 ZNF594 RHOBTB3 NME3 NEK10 MFSD8 OCIAD2 PTPRD MSANTD2 MST1 SNAPIN FLNA CFLAR POC1B C15orf61 CENPK C1D LIPT1 ZNF547 NPM2 CDH3 SST GPR3 ZNF800 MISO1 LIX1 DPH7 ZNF780A CENPW CPNE1 ITPRID2 ZFP69B ARSG TYW2 ZNF586 RNF123 ACD CEACAM19 RIC3 TIMM10B ABHD14B PAQR7 WDR72 DPM2 TRAF5 LRRC25 SMARCAD1 VIP CFAP92 ADAM12 RHPN1 ATP1A2 ZNF737 PTGES3L RBM19 TMPRSS3 BRD1 USP43 GPHRA ADAM8 ANKRD7 THPO EPM2A MED28 ITGA1 ZNF774 ALDH1L2 GLYCTK MYOT PRKCQ THOC6 ANTKMT DIRAS3 UXT ILDR2 PRMT3 ARSD IL36R CCPG1 CFAP74 ZFP30 CCDC159 IFTAP VAX1 DNAJC17 FANCB TBC1D32 MLXIPL ITGA11 ANKRD49 FJX1 PI15 ZNF181 ZNF77 SPATA31G1 PCDHA1 XRRA1 DNAH6 ZNF431 IGSF10 SWSAP1 FADS3 EVA1C UVSSA TMEM242 TMEM232 LSM5 LEKR1 GOLGA8Q TLR2 MTERF4 LCLAT1 CYB561D1 SLC36A2 NAA25 GCH1 CCNO ZNF684 LMBR1L ANKRD9 ACTL6A NFYB CALCR CCDC170 AP1S3 AP3S2 PCDH17 RPL9 RPL21 OLFM3 SKP2 GNA14 PIGV NFKBID CDK18 PHF7 CHRNA2 SLC8B1 AMDHD2 KLHDC8A BAG3 SMPDL3A CMTM1 TRIM73 GABRA6 TBC1D12 TMX3 AMPD3 ERCC8 STRADA SULT1A2 PABPC1L SLC10A2 HTR5A UPP2 NLRP3 RAD52 FAM185A AKR1C1 CD276 ULK3 GIPC2 NMRK1 LAMA2 CCDC171 CDC42SE1 MMP17 ZNF283 OTOGL STAG3 UNC93B1 PSMG4 GUCA1B SLF1 SLC22A14 PHTF1 ZNF768 FLI1 POLE PPFIBP2 PGPEP1 ATP12A JTB EPHA3 POLR3F ADAMTS16 AP4M1 PLAG1 ADNP2 NPNT AKR1E2 CDH9 ABCC12 ZNF276 TRIM22 FAM110C FIGNL1 C3orf52 SLC60A2 GNRHR RNFT1 SERPING1 NARF SLC35A3 CDH23 CDKL4 BTN2A2 SAMD3 C2orf76 GRAMD2B GNB3 BRF2 AUNIP MOGS BLM CA4 ZFP62 CENATAC CIMAP3 RPH3AL ERCC5 GEN1 RBM47 NAA40 GK ADAMTS12 ATG4B YAP1 STOX1 BEND5 CHRNA10 ZNF232 ZNF726 SPICE1 PAXX CA5B RBBP8 SLIRP RSKR PLAGL1 ZKSCAN7 HERC6 LYSMD4 HLA-DMA SLC35F3 HSPBAP1 NKAPD1 TDRD6 OLFM4 DSG2 METTL3 RSPH1 DAW1 KDM5D RILP ATAD3A LDLR SLC19A1 ARID3B BCL2L15 SPON2 SLC25A15 MANBA DECR2 GSDMB FRMD8 STX10 RWDD3 PIGG SPPL2A LRRC17 EFHB ZNF433 BBS2 CYP3A5 NECAP2 ALS2CL ALPL FBN1 LY6G5C TACC3 GALNT12 ECT2 GSTM3 ITK PLEKHM1 DSC3 ATAD1 GDF10 CCNL2 HAGHL SPA17 NPY1R TMEM39A RHCG ZWILCH PLEKHH2 GYPA ABCD2 TDRD1 FBLN1 RNF149 SLC66A3 SYTL2 CFAP57 TP53RK TMEM150A PIGZ ADAM32 FILIP1L EDNRA FHAD1 AHR FGF17 C1QTNF2 UTY ZNF273 DNAAF11 GOLGA8B STARD4 SYT6 MOV10L1 VCAN TPMT NAB1 YJU2B CIMIP5 THUMPD2 EDNRB CCDC62 TMEM138 ZMYM1 ZC4H2 DUS3L EMB CIMIP6 PCDHA6 WDR17 TRMT13 ZNF530 TSNAXIP1 YDJC NPRL2 FAM124A EPB41L5 PRELID2 C5orf34 COA6 TIGD4 AHNAK2 HACD4 SLC30A5 PJVK SUN1 ZNF669 COL11A2 PCSK7 RELL2 ALDH1A1 SHC1 CFAP47 QTGAL SLC22A13 MRPL23 DELE1 PLEKHA5 MASP1 RBM45 CC2D1A PRRG4 TBX3 SLC25A36 PACRG SLC4A5 WDHD1 AFMID GLA GOLIM4 CA13 NLRP7 ADAM17 FAM107B TBX15 TRIB3 SLCO4C1 RNF7 THBS3 ZNF202 LAMB1 PKDCC MVD FBXO40 ZSCAN5A ZNF518B TRMT9B ADAMTS19 SPESP1 ELOVL7 B3GNT5 CACNA1S SLC39A4 FRMD7 XYLB ZNF124 TMEM67 MET KLHL41 MICAL1 GARIN1A METTL26 VMA12 BEST4 PDE8A HYDIN PAMR1 ELP2 ABHD11 PFDN5 ARF3 PLAAT1 TMEM175 TM2D1 PIK3CD COBLL1 DNAI7 UBXN10 EXO1 DLL4 TNFSF8 ERICH6 MRPS18C MNMIP1 TRIM16 BOLA2B ZNF391 LUC7L2 SDR39U1 NGDN FHOD1 PHYKPL PGM2 LRIT3 FAM219B CYP2C8 CCDC152 CLK4 PDLIM5 INTS3 TTC39A RHBDL1 MORN1 BET1L CMTM8 MPV17 BRME1 KIF6 FRAS1 CYP2U1 SLC12A1 ZFP37 TRPM7 URB1 CHKA MSS51 UACA SULT1A1 DTD2 ACER2 COQ2 JRK TAF1C LATS2 TIE1 PHOSPHO2 SRSF7 ZNF836 TMEM243 CYP2R1 CFAP46 IFT27 TRIM69 CCDC24 TAC3 CSTF2 SLC15A2 PLA2R1 MSTO1 TRIM72 IFT81 GK5 KCNMB2 GPR82 ADPRM CEP43 MED21 LRRC34 PRDM16 MTX1 CSPG4 INPP5B ZMAT4 CHML CPAP POC5 SNRNP25 SHCBP1 LIAT1 ADRA1B RREB1 IGFLR1 CTBS NANOG ZNRD2 ROBO3 CRISPLD1 CCDC78 GREM1 ZNF846 MAP1LC3B2 SEMA3D DOCK2 RPS6KL1 SLC35E2B CD24 RABL2B ZBED11 ZNF18 GULP1 TAS2R31 TYW5 LDB3 MRAP2 RAB37 LRGUK TNS1 TSSC4 LRRC28 FABP7 NAGPA CTSC HDAC6 STAMBP CAPS PTGS1 UBAC2 C9orf85 MFN1 PSMB4 AK9 GPRIN2 ANKRD31 FPGT PAK6 COX7A2L FREM2 PHC1 PCDHB12 ENTR1 ETV4 PHLDB2 ZNF221 HES4 CAT GYS1 CLMN BTC RTTN LTO1 PLK3 FAM163A CLGN THY1 GNG5 EZH2 ZFYVE16 ZNF528 CDK9 WNT9A HAPLN2 C17orf107 TM7SF2 GMIP NEBL MED20 ZNF319 ZNF382 FAAH2 PLB1 C19orf44 POGLUT2 ASGR1 SPATA33 WNT7B RYR3 FAM124B TPCN2 KLHL42 ARL17A ERI2 SHISA5 FLT1 NBPF4 CD109 ZNF575 OXTR FAM151B DSCC1 GATAD1 ANKHD1 ZNF160 ERMAP NLRP2 RNF213 USP6NL RPL22 LRRC49 PTGER3 CPS1 CLUL1 RFC5 MAPK15 NDUFS5 CENPT SLX4IP BMP2K EFHC1 GALNT7 TAF1B RNF175 NME9 RHOT2 ACAD11 ZSCAN26 VEGFD TEK PKD2L1 HCLS1 DYNLT5 ADAMTSL4 EOGT CYFIP1 ZNF132 CD247 SETD6 PCDHA4 ZBTB41 FBXL13 RPS29 NTN4 PHF11 BSND DPY19L3 VPS13B JPT2 CZIB AKR1C2 REP15 ADAMTS6 ST8SIA1 TEX9 RUMY1 WDFY2 ASTE1 HRK KIF18B CNBD2 CEP78 KICS2 HFM1 SNRPF FES LSS FANCM AZIN2 DSC2 INO80C FZD3 AHI1 B9D1 GTF2H3 DCSTAMP CTCFL UGGT2 CPEB1 CPA4 COL5A3 TNFRSF14

Column: pnas.2011884117.sd10.xlsx-Hu_vs__Ch_DiffExpr__FC2_FDR05-Ch_DE_Glu
Genes (968): NDUFS4 RNF11 MYT1 HNRNPM LYRM4 PLIN1 CDK5 FTO HNRNPUL2 GANC JUN MXRA5 CDK19 BEX2 ABR AASDHPPT TAF13 MAGEE2 FSTL1 ELOVL2 SRP14 SPMIP4 SLC1A6 ZNF624 HPRT1 BDH2 RAB3A TTC9 MARCKS LARP1 TPRG1L TRMO PSMD10 VDAC1 PLCH1 SRR SERP2 NAP1L3 PBX1 NR1D2 KDM4D MT-ND1 ANP32A ACOD1 SPARC EPB41L4A RPL35A STAU1 NOD1 MAP3K19 CCDC47 PTMA DUSP16 BHLHE41 C2orf80 CMAS LMO3 WDR12 BANF1 SUMO2 ID2 MYO1E ANP32E HS6ST2 TRPM8 PRIMPOL PC ATXN7L3B NOS1 RNF135 MEA1 CKS2 TMEM69 QDPR VCPIP1 MFAP1 FAM181B RASD1 HSPA1L TNFRSF1A SMAD9 NDRG3 SNX2 TBC1D16 ZNF704 VPS26A EPN1 LONRF3 DPYSL2 NEUROD1 EIF4B IFIT1 PCMT1 UPK3B UQCR10 PIP4K2A ADGRE5 NACC2 MLLT11 NOVA2 ZCCHC17 TKFC ST18 SHMT1 CILP TNIP1 ZCWPW2 NAALADL1 PKNOX1 BTF3L4 CNOT8 SYT17 SKAP2 RAB11FIP4 DSTN DHX58 NUCLEOLIN GPHRB BRD2 C1orf115 KIF7 GSK3A RNF34 BCAP31 NDUFB9 PRKCD PARP4 PRKAR1A NDUFS6 PNRC1 FSAF1 PGM5 DTX2 C1orf216 HMCN2 GAPDH DDX49 PAIP1 FGF1 POTEE EIF5 DSTYK GCSAML LSM14B MAP1B PAFAH1B2 PCSK1N RFXAP NR5A1 ZWINT HTATSF1 TOMM34 GSTO1 INA WBP2 GLRX5 SPAG17 GATB WNT5B HSP90AB1 NDUFB11 RNF10 TRMT10B TGM3 BEX3 KIF11 MAP3K20 KARS1 CPNE7 MAS1 GTF2A2 SCART1 IFI6 MCUB CHEK1 YWHAZ RNF38 DNAI3 SIRPB1 TEX13A CAMK2N2 CCL4L2 SMTNL2 SOWAHA ALDH1B1 GPRIN3 KCTD2 SRPK2 PLEKHG4B DCTN1 RAB18 SPAG7 BRF1 CHP1 COX5A KBTBD11 WDR86 RASL11A LRRIQ4 FGF10 RNF141 APOB CD163L1 PXN FAIM2 EIF1AD SIRPG NPBWR1 MND1 PPP1R17 PTEN NACA2 GPANK1 ARHGAP24 RTN1 ZMIZ1 ETFBKMT EIF1B UBE2I PBLD ESRRA ALPK3 DLEC1 ACTB HNRNPAB CPSF2 KCNN3 OTOF MDH2 MYCBPAP TNS3 NECAP1 STS PPIF PPP1R1A MYH7 LRRN1 RAB3B LCN2 SELENOP HPN SNX8 H1-10 RRAGA RSL24D1 FAP PGK1 NUCKS1 SLC9A6 IGBP1 CAMK1G DMTN CCDC32 DRD2 BRD9 HIP1 ACOT6 SYT2 COPS7A RWDD4 MAPK6 TMCC1 CYGB ANXA5 B3GALT5 PLCG2 FZD7 DNAJC15 YWHAG SNN PPL VMA21 MT-CO1 KANK1 NEUROD2 SP9 PTGES3 TMX4 MVB12B PFKP TEX14 HNRNPA0 DCAF12L2 RAB21 MVK GPM6A S100A10 HEG1 NES NDE1 ABCF1 THAP10 PGRMC1 SLC6A13 COG3 CCT4 ENPP2 PPP2R2A DNAH17 TUNAR TUBB EDIL3 REEP1 SCN1B FNIP2 CAMK2N1 ECM1 HS6ST3 LYPD6 IGFL1 FSIP2 C1QL2 CDKN1B BIRC3 CEP19 KHK MCHR1 TMEM50A KNL1 HAGH ZCCHC18 MAP7D3 MEGF6 MSN TOM1 TSPYL5 ZC3H11D NAP1L2 GMPR NDUFB5 MPC2 TCIRG1 EIF4A3 STXBP6 POU3F3 CETN2 NOG MRPL9 PRNP MARCO ILF2 TRIR WDR82 CPLANE2 NIBAN1 CD300A UHMK1 ENOSF1 GNAI1 PPP1R11 CELSR2 EIF4EBP2 CASQ1 RIOK1 P4HA3 KIF2C SAE1 UBL4A LDHA CCNY DRC7 LRRC23 UBE2R2 RNF144B CAMTA2 MYO3A WDR1 SCOC COTL1 DACT2 CHST2 MKRN2OS SERPINB1 CRYZ COX6A1 ARX CPLX1 EIF4G2 KLF5 XBP1 CTSO CYCS SH2B2 ATF2 YPEL3 SCRN1 SCNN1G WASL RBM15B CLTB TMEM35A RCAN1 ZCCHC12 TRIM63 FBLL1 ATP6AP1 BMP4 NDUFAF5 C18orf54 USP22 DCDC1 ST8SIA3 SKP1 OAS1 SARDH SDAD1 FAM107A GSPT2 BAP1 RAB10 ATP5F1A GOT1 MRPS18B ASB2 MMRN1 POMP CDH13 RAB6B GNB1 TMEM47 CHGA NDUFB2 PEG10 SYDE2 ASPA HSPA1A RNF168 FOXO3 CCDC6 NRG4 PGRMC2 RNF130 RASSF3 ACOT13 CD163 LMO4 EEF1AKMT1 GADD45GIP1 ABTB2 CIB2 POU3F2 PAFAH1B3 TNN MAPK1 SNCB MAPK8IP2 SELENOW PLK4 ANKEF1 KCNJ3 CACUL1 OPRK1 C3orf80 DCTN6 TRAPPC4 GPC5 ADGRG2 PHF6 C12orf75 SMIM10L2A PPP1R9B CECR2 HNMT SET TCEAL5 BCL7A NDUFC1 CBX1 COL14A1 TLE5 SMIM20 BASP1 TONSL CCSAP SPRY3 SLBP YWHAE EIF1AX SPRYD3 ELMO1 NOL3 SYK PNPLA3 PER1 HMCES COA3 IK EIF3I IGFBP5 DBP TRUB2 KCNA4 AZIN1 CHN1 SCUBE2 GSPT1 DDAH1 PTMS CASP7 C9orf78 POM121L2 FRRS1 AEBP1 CCT8 ASAH2B CDIPT CREBL2 RAB2A CLIP1 PHYHIP MLF2 FAT4 IFIH1 CBX2 GOLGA8A LSP1 IRF2BPL FAM43B UBE2V2 RTL8C CCDC110 CYFIP2 RAB5B H1-0 POMC JAG1 KIF3C IRAK2 BBLN OCM2 PGM2L1 UBE2L3 UBTD1 TOMM70 ARHGAP19 HLF PPP1CC WNK4 RAB11FIP2 RCVRN UBL3 CANX WBP11 BAAT F13A1 MMEL1 RAB3C EHD1 POLD2 FCGBP NOMO3 C2orf92 TBL1X PITHD1 DOCK11 HLA-E ZNF16 PLEKHA2 CASP6 GNG3 ST6GALNAC3 HSPA8 NAP1L5 PDRG1 OPALIN MAML3 CLEC2D LGALS3 BCL2L11 MEIG1 ARL1 ASIC2 DRAXIN PACSIN1 RAB40A TSR2 SNAPC5 SERPINE1 THBD NUDC RFK EEF2 KLC2 LRRC61 SLFNL1 CATSPERT EPHX1 CAB39 CNIH2 SYN2 BMERB1 CNDP2 TSPYL4 CLIP3 PLA2G4B XKR9 NUDT21 GNAS TBC1D14 MEGF8 RPAP1 PTGDR NET1 ASS1 FAM170A G3BP1 UQCRH NSF EIF3A NAA20 TDRD12 LIG1 TAF7 MDH1 KIF1A HTR1A CEBPG H1-4 CA12 TCEAL8 MAF CUEDC2 WDR3 IER5 AHSA1 CSTB ATP2A3 NCAPD2 PDHA1 CCDC181 HAAO FGF13 OAS3 LYAR VPS25 MAF1 UBL5 ACRBP LIPG SLU7 BHLHE22 TRIM52 OAZ2 IGFBPL1 REELD1 SOD1 LYSMD2 DDX42 DRC1 SMIM14 RASL11B CD96 CACYBP TACR3 CRTC1 RAB11B GAS7 MRPS27 DACT1 TTC32 NDUFA1 IDS LPAR6 SNU13 ZNF114 AMOTL1 MORF4L1 H4C6 EIF3CL ABAT RRN3 ENO1 SORT1 STX1B SOSTDC1 LRFN5 NEFM MT3 B4GAT1 TMBIM6 LRIG2 PDXP PRKCE VSTM2A PDZK1 ATP6V1C2 TAFA1 SLA NAPB DCT HEBP1 CLCN1 BCAS2 AOX1 LSM3 TCEAL6 YARS1 MORC2 PRELID1 MAP2K1 TMEM250 UBE2S SERF2 RSPH10B2 PA2G4 GLDN SULT4A1 SORBS3 SMIM13 PURA TUSC1 PEBP1 ATXN10 VAPB OXCT1 SEPHS2 FKBP9 RCAN2 FLNC SFRP1 NUDT4 RPUSD2 RIBC2 CALN1 ABCC3 CFAP97 SCUBE1 SRL TSPAN4 VTA1 HYOU1 MT-CYB IL17RC PGBD4 PADI2 DNAJC5 RAD21 SPINT2 TUBB4A RBM27 RTN4 ACVR1C FAM43A VWA3B FAM81A ECRG4 GLUL DRD5 NEK5 RPS4Y2 PPP2CA RAB1A PREX1 PCBP1 SYCP2L UROC1 ZNF677 ING3 SNAP25 PYGL SMIM30 PRKAR2B MOCS2 ARLN ZDHHC1 TAGLN3 ZNF703 CHRM1 TSN MYL12B OGFRL1 UBXN6 SAMSN1 FGF2 MYH7B GPC4 STK24 SAMD14 CCDC150 IRAK3 VSTM2L CCT7 RPUSD3 TANK GLT1D1 CHMP4B CEP20 FKBP5 SMAP2 GOLGA7B COPE ZSWIM9 TP53BP2 GHITM CNTN1 TMEM182 NCDN MYO15B ZFP3 CALM2 LAMB3 KLRD1 GDPD1 PM20D1 PHF5A CCDC81 CEBPB EMX1 DGUOK TEF THRA HELLS HK3 CFDP1 FBLN2 HSF2BP GALNS PTP4A1 TP53I11 RTL8A ALDH1L1 MRFAP1 TXN2 MAOB RGS22 PIK3R3 CISD1 S100A1 RHOQ PRRT1 RAB7A MX1 YAF2 SEC22B NNAT LRRC3 ARHGAP35 RFLNA SEM1 FOSL2 MAP2K6 ATP10A DAAM2 MAPRE2 ATP6V1D PRDX1 USP27X SH3BP4 HOMER2 MAPRE3 PEA15 UBE2Q2 ITM2C SYN1 PFDN2 RHOB TCEAL3 RPA1 B4GALT5 NDFIP1 STK32A PPP3CA MAPKAPK2 EIF5A CD244 PLCXD2 SLITRK4 RHOU MT2A ARL2BP PRRC2B SETD7 LDHB THAP11 THSD4 GMFB MAP7D1 LDOC1 SENP3 RSPO2 PNMA8A ZNF365 ZNF566 PPP1R1B UBQLN2 NHSL3 DKK2 FAM50B MAP4 TMOD2 RHOF GREB1L PINX1 NREP PARP15 METTL1 LIN7C IQGAP2 PPARGC1A CRACR2A KLK7 ENPP1 SUB1 SLITRK5 IL13RA1 KLF9 RP1 KLHL40 RSPO1 NCBP2 DZIP1L PLEKHM3 PRLHR GET1 IFNGR2 ZC3H6 PKIA KCNAB2 USP13 OTULINL IRF2BP1 SEC14L1 DGKG FGFR2 MMP21 CAMK2B SWI5 HS2ST1 APP RAB1B B3GNT9 PSMB3 CD40 PPP4R2 TUBA1A BPIFC ADSS1 ING5 IGFBP2 GNG2 VRK2 PPP1R13L WASF3 AKAP5 PTK2B DNAJA1 ADGRD1 COL4A1 EID1 SNX3 RET SCNN1A ZMYND11 TERF2IP CTSZ H3-3A SOX2 EFR3A FKBP4 AXDND1 PLCXD1 HPCAL4 SCN2B SNX12 ITGA8 OPLAH ARF1 RAB32
